Gene lists read by software from the paper's tables and supplementary files (Rummagene). Names were converted to human gene symbols, whatever the organism studied; row order is not kept.

Genes (9): KRT1, C2, PSMD1, KRT4, KRT3, RLN2, KRT5, PLEKHM1, C3
Column: ACEL-24-e70047-s001.docx-0-Compound

Paper: PMC12266748
